Source: Rummagene, which extracts columns of genes from supplementary tables. Genes are given as human symbols even where the study used another organism, and not in the table's order.

Genes (964): AP1S2, SDHD, CFL2, ANXA7, SRP72, GRK5, PRR3, VPS54, SPCS3, UBE2W, PAFAH1B1, NUP153, RAB3GAP2, EIF1AX, TLE3, MCM10, SPEN, SLC25A1, TMEM43, TSC22D2, NOP9, C5orf24, HMGCR, PTK2B, EDEM1, MGAT2, GFER, HIF1AN, PLAC8, KLHL36, ATP11B, SLC30A5, NAGA, AP5B1, SLC25A11, MON1A, TANK, MED8, RSAD2, PAWR, CDC27, TRAF7, BBC3, SLC11A2, WDR36, PI4K2B, EFHD2, ATP6V0A2, ARHGEF3, PCMT1, PSIP1, RBM33, ZNF24, PLEKHG1, RECQL, RAB2A, RNF38, TIMCC, NUDT15, MAP2K6, CEP43, PPT1, ARF6, MAD1L1, CSNK2A1, ALAD, CCNE1, CDC23, CHMP2B, SWAP70, FAM78A, DAZAP1, FNDC3B, TOM1L2, TMEM123, SAMD9L, COX16, HYCC1, USP46, UBIAD1, CBFB, ENGASE, RAB5IF, AMACR, INSIG1, PTPA, MIMS1, MT-CO1, ACTR3, RLIG1, HSP90AA1, GSE1, VWA8, ARHGEF7, USO1, BAZ2A, MCUR1, KDSR, RIPOR2, DLAT, ELOVL7, ARL5B, ZBTB40, EXOSC6, NIT2, HNRNPU, SOD2, SEMA4B, PCNP, ITGA4, PHC3, ITCH, PRPF38A, EXOC4, PIK3CG, ANKRD40, NEIL3, WWOX, GTF2A1, ASTN2, ZBTB44, CREB3L2, SHISA5, XRN1, PGBD2, WIPI2, PNRC2, MIDEAS, TRAPPC8, PRPF40A, TNKS, VPS13C, SOD1, NLN, LARP4B, ATOSA, RBM15B, HSPA13, LMNB2, CRYBG1, SYT11, TFAM, DNAJC24, RNF170, NUP160, PAG1, LYSMD2, SRPK1, FIS1, GPT2, TRIP6, TRAK2, KCNA3, CTDSP2, DESI1, STK10, RER1, GOLPH3L, LPAR5, PPP2R2A, CTPS2, HVCN1, ZC3HAV1, BORA, ALCAM, BUB3, CDC6, CD109, DEGS1, FAM168B, LONP2, SYNJ2BP, MARCHF6, GALE, NFATC2, STAP1, MX2, SRCAP, HAPSTR1, POLH, RPRD1A, APBB3, MAPRE1, RNF41, TFEB, MTFR1, ETV6, BRAF, TASOR2, DRAM1, YME1L1, KIAA1958, PRKCI, ELF1, ODF2, SLC7A7, GXYLT1, UCHL5, TNPO1, ATP11C, NOB1, COQ7, DTWD2, NOLC1, ECT2, RRM2, ILRUN, EEF2KMT, BORCS7, OSER1, PGM3, UBR2, DNAJA2, RHOT1, CDC50A, POFUT2, ARB2A, LMNB1, SEC24B, RBM47, SMAP1, GATAD2A, IRF7, SYF2, ACER3, NIPA2, KRI1, WDFY2, KPNA6, PDZD8, ZMYND8, POLR3E, HYCC2, TMOD2, STX17, ARPC5L, RTL10, POLR1F, DDOST, SLF2, C19orf25, GM2A, SLC46A1, EP400, MTG1, SYTL3, DDX3X, TMBIM6, ELMOD2, JADE1, GLUD1, RAB27A, MAP4K4, GRK3, TRIM44, ZNF143, UBR5, VOPP1, PLEKHA8, YPEL5, CCNA2, CHMP7, CERS6, SMAD3, ANAPC16, RIOK2, SFT2D2, PRMT2, CISD2, ALDH6A1, PGM2, TUBGCP2, IPO7, PGRMC2, GMFB, COMMD2, SPN, BCL2L13, TMF1, DDX42, TUBB, CD96, PDLIM5, MON1B, TRRAP, USP48, BMPR2, KSR1, MMGT1, SMAD5, PNISR, UXS1, TOLLIP, NSDHL, ERBIN, RIF1, NUDT21, CD38, CS, PYROXD1, IMMP1L, RAB30, LIMS1, NIPA1, DHFR, C8orf33, APOBEC3C, MORF4L1, CTIF, TRMT1L, CSK, ACAP2, GBP2, SNAP29, RBMX, KLHL42, GFI1, RNF216, MOB1A, FBXO7, TRMT1, TMEM187, KLF13, ZSCAN23, MTX3, ENTREP3, IREB2, ACSL5, ENOX2, ADGRE1, C1GALT1, RNF141, SLC71A2, SUDS3, ZFP91, MLEC, ENTPD7, ERO1B, GALNT3, MKLN1, PPP1R12A, PUS10, USP32, CLIC4, CSDE1, SMG6, DEPDC1, OPA3, GOPC, ZKSCAN5, DMD, SYBU, LRRC59, TRIM27, FAM222B, ZNF225, SPOPL, SCARB2, DNAJB14, POP1, RAD21, EWSR1, OAS3, ARL14EP, DYNC1LI1, PTMA, TSN, CRK, SLAIN1, TMEM64, APP, RNPS1, CALM3, SRSF2, SAT1, FAM13B, IPCEF1, ACAD11, CANX, GNGT2, SELENOI, ARGLU1, MAU2, IRF4, CREG1, RABGAP1L, KLHL7, GSN, CYREN, KIF11, HSPA9, WDR5, RIC8B, DDX54, ATF7IP, AGPAT3, NCALD, TMEM97, WWP1, ADAM17, ENPP4, VMA21, SMARCA5, IER3IP1, SYNPO, CBX5, CDKN1B, ECE1, TRMT5, TMED7, TRAM1, DDX17, PURB, CYB5B, VKORC1L1, ACADM, KCTD10, CLASP2, NF1, SLC38A5, TMEM248, NRDC, NTRK2, BCAT1, TRMT44, GNB5, SKIL, SF3A3, PLSCR1, UBE2H, CEBPG, RCN1, ICE1, RBM17, CNOT6L, CSNK1G3, VAV2, NFATC2IP, ARL1, ST8SIA4, BNIP3L, PIGK, TRIM69, CCDC47, RERE, TMUB2, PEX14, MAP2K4, SIAH2, MCL1, FAM149B1, PDCD11, ARF4, GSK3B, PARP10, TNIK, KIAA1586, YARS2, ATF7IP2, PPP4R3A, DDI2, PALM2AKAP2, STARD3NL, SUPT6H, CXorf38, RCBTB2, MAN2A1, BRMS1L, BPNT2, ATL3, VPS35, NR3C1, PIP4K2B, ZNF248, PDS5A, WDR43, FBXW7, LRRC8D, ZC3H4, BAG6, SERPINB8, LPAR6, TNFAIP8, ME2, PHF11, MTA3, SCD, THAP4, CERK, RNF187, FLVCR1, TMPPE, TRAF1, CHST11, TCAF2, CGGBP1, SREK1IP1, SEC62, ETNK1, TRIM39, ZNF224, RAP2B, HNRNPUL2, GLIPR1, CASK, TMED10, SREBF2, MTMR4, BNIP3, SH3PXD2A, IQGAP1, ZCCHC10, OGT, POLR2K, TENT2, MS4A1, UBN1, TOR1A, TPP2, FMNL1, C6orf89, SRSF8, SRRM2, SNX9, MBP, MATR3, GTF2H2C, POC1B, TMCC1, PSMD11, TIMM10B, TRANK1, ARHGAP42, PARM1, ZNF616, MED28, UBQLN1, ATAD2, KIF2A, REEP3, CASP10, TRAK1, SPPL3, HNRNPA0, SH3BP2, THOC2, ANKRD28, POFUT1, WDR48, PIAS1, PRKAG2, TMEM80, APOL1, STIMATE, ZNF84, ARSB, NREP, C12orf75, DERL1, ARFGEF2, SNX6, SLFN12L, PRRC1, SLC25A39, ADAR, TMTC2, VCPIP1, POU2AF1, SNX20, RAC1, KLF12, HNRNPK, ETS2, ZNF322, YWHAB, TYK2, ENTPD5, ABHD10, COPS8, NSD2, VAC14, EIF4B, MMS22L, DNAJC5, NPEPPS, MRPL44, TM9SF2, CPAP, KDM2A, ROCK1, NUS1, ABHD2, MAF1, GOLGA1, CD2AP, PIAS2, MPZL1, CD86, SLC9A7, RHBDD1, CD81, TM9SF4, SIK2, MDN1, TMEM63B, SRSF3, PIBF1, SLC39A8, COG5, ENTPD6, ACAA1, LIX1L, IFIT3, ST6GALNAC6, SPTLC2, CRTAP, POLI, PCYT1A, TSEN15, ECHDC1, RBM7, DENND4B, MIA3, PAFAH1B2, ABCB6, PTPN18, HSDL1, RAB10, CEP70, SDF4, TBC1D1, PSME3, TRIM22, DNAJB11, CCDC134, MFSD8, RO60, GNB1, NAPG, PARP1, SEMA4A, FAM3C, NEK7, DAZAP2, ANGEL2, ITSN2, HELLS, LIPA, DTL, ALG10B, MTF2, NUP155, BUB1, UBFD1, NCOA7, DOP1A, MIS18BP1, RAP1GDS1, VANGL1, RLIM, ODC1, TOP3A, EZR, SRSF6, ZC3H13, PTPRC, TMEM183A, N4BP3, AKT1S1, NPM1, CAMK2D, RPS6KB1, BCL2L1, SYNRG, CDK12, PAK2, PALS2, PUS1, HADH, TIFA, WDR3, GPCPD1, SPRING1, SYAP1, TRIM38, STAT5A, PAM, CSRNP2, FAM168A, PUS7L, SEMA4D, DUT, NADK, INVS, MAN1A1, CCNI, ENOPH1, GNG2, AP2B1, RWDD4, CD80, C4B, ABI1, RNF144A, BIRC3, DCTN5, EHBP1, GPATCH2, SESN1, LANCL1, TMEM263, SPAG1, FAM107B, HLA-E, NUDT16, CYLD, RAD23B, DYRK1A, IP6K2, INPP1, SH3GLB1, DNAJC3, SFMBT1, EZH1, FUBP1, NEK4, ITPR1, PGAP1, NHLRC2, RABL3, EIF4G2, MOV10, UNKL, WNK1, ATG13, CCDC6, NUDT3, TNFSF13B, UBE2Q2, TBC1D24, GLS, IKZF5, CYTH1, RTN3, ZC3H12C, POLR2M, HCCS, PTEN, FZD3, STC2, ZNF711, HNRNPH1, TAF1C, NPLOC4, NT5C3A, CCDC51, ATP2A2, CDC42SE2, CASP2, NFKBIE, SCAMP1, ATF5, ARHGAP31, ARMC1, STT3B, CCDC97, FBXO28, PCF11, TBC1D5, ZNF512B, THAP6, PTP4A3, NXT2, MR1, FBXO9, CHCHD2, WDR77, EIF2AK2, MOCS3, RBBP5, QDPR, ZNFX1, GAPVD1, NKAPD1, SLC33A1, UBTF, ZBED8L, MYO18A, PHACTR4, CCND2, FCRLA, HSD17B12, HAPLN3, NIN, MBNL1, PTP4A1, GHITM, IFT56, LGALS8, SLC39A14, ANXA4, NFYA, AP1G1, DEXI, ZDHHC21, ZYX, GRSF1, SLC4A7, EXTL2, ELP3, CAND1, SLC35D4, PANK3, NCBP1, MAPKAP1, WDR26, GCDH, ALDH3A2, ING5, ARHGAP27, LIMD1, CABLES1, ZNF736, SRF, CDC40, TMEM165, AKAP8, FBXW8, SUB1, MCTP2, FAM199X, ESYT2, TMEM185B, RPP14, RAP2C, WRAP73, CTNND1, OTULIN, PPRC1, RUNX3, AAR2, GNB2, RMND5A, RPRD2, TATDN3, TMPO, MEF2C, ZFP36L2, RBM26, PROSER1, HERC4, SIKE1, GSPT1, HNRNPA1, GPR107, RBM27, HPS1, HNRNPD, TXNDC5, RGS19, CAMK4, DZIP3, NARS1, ZFAND1, NDUFA5, CD46, IL15RA, RPL8, VAPB, MCM4, TYW3, DRAM2, CTC1, LAMC1, WIPF1, MYB, SLC38A1, MAPK1, NEDD9, TRAF3, DCUN1D4, SLF1, SSTR2, ZDHHC17, MRPS18A, GABPA, MALT1, C2CD2, IKZF2, APOBEC3F, ACTL6A, ARIH2, UBE2J1, GPR55, SAXO6, PPP2R5E, CHD1L, KLHDC10, DUSP4, ZNF615, MRPL42, TMEM167B, TMX1, PIK3R1, ACOX1, UBE2A, RAB39B, LAP3, ERO1A, MESD, SP3, MPHOSPH9, UBE2K, STRN, GNB4, DOT1L, ANP32E, SREBF1, RNF114, PA2G4, SLC1A4, GTPBP3, MON2, EFCAB14, RAB11FIP1, PABIR3, ZNF276, SAFB2, PARP3, HS2ST1, WARS1, PLEKHA3, TYMP, ARL6IP5, CHL1, TNFRSF21, UBXN4, SCARB1, CCDC9, FSBP, UBP1, RPS6KC1, CHDH, AP3M1, DHX8, RASGRP3, CDK14, CREBZF, DOCK10, LENG8, PBX2, ATP2A3, RALGDS, GPATCH2L, ATAD1, FERRY3, RAB7A, MOXD1, G2E3, NSUN4, ANKRD10, CD2BP2, ZNF730, SERPINB1
Column: mmc4.xlsx-DataS3a-Unnamed_8

Genes (1069): NBN, TMEM218, LOC102724428, RFFL, NT5C3A, RETREG2, SHFL, ZNF613, ERCC1, AP1S2, PECAM1, KDM6A, PATJ, CMPK2, ATPSCKMT, PHTF1, DLGAP4, CHML, USP12, PHKB, MOB1A, KDM2B, CTBS, USP36, ATG16L1, COPS7B, STK25, DCAF11, FAM111A, KCMF1, GTPBP8, ZNF551, RPS6KA1, DDX47, MAST3, INTS5, ZNF195, TRMT10A, RMP64, DSE, SPTBN1, NIPA1, OCIAD1, PACC1, MTRR, NOM1, KAT2A, SLC39A10, HACE1, RB1CC1, KAT14, RAB33B, TMEM177, MTMR12, PCGF5, INPP5E, PNPT1, SSH2, TXNDC9, GRPEL2, POLR2M, CLTC, STK10, THAP1, PDE4B, PHF3, STRN3, ASAH1, XPNPEP1, S100PBP, VPS35, ZNG1C, LPAR2, SMG7, SRSF1, UBA1, DDX52, SLC39A9, LETMD1, HP1BP3, EMC2, TLR7, RAD18, CS, MASTL, PRPF8, STAMBP, DERL2, TWSG1, PHACTR4, FAM3C, VPS4B, DPAGT1, IRAK3, ALG2, BCAP29, ZNF799, ANAPC4, TRIB1, ZNF75A, GRAMD2B, CAPG, MEMO1, DHCR7, INTS12, KATNIP, FBXO31, TRMT11, NUP214, NEK6, NUDT22, MAP3K4, TOPBP1, STAM, SENP5, ZBTB49, ARHGAP26, XRCC4, SEMA4D, SF3B3, GPAM, SH3BP1, ATF7IP2, NOMO3, MBNL1, ZBTB38, SERPINB9, FHOD1, ZZEF1, DSTYK, VPS39, SND1, ADRM1, MSL2, GTF2A1, EYA3, ZNF263, FANCB, DCAF6, DTYMK, RARS1, PCSK7, IL15, LCMT1, GALNT1, TBC1D9B, CNR1, GAPVD1, IRF3, UBA3, DDX46, WASHC2A, CDK8, AARS2, MKRN2, CAMK2D, SEC62, UBE4A, CD47, BRPF1, JKAMP, PPARD, ZNF107, SEC22C, ZC3H18, RBM17, NAA35, DDX19A, MBNL2, PTDSS1, RABL2B, LETM1, LRRCC1, RBBP6, SUN1, PIK3R1, TMEM117, TMEM50B, EMC1, MARF1, SETD1A, PAN2, MRPS14, HLCS, CDK17, CLPP, ZIK1, SLC39A14, TYMP, TMEM64, TLR10, COASY, MGAT4A, ALKBH2, DNAJC9, WASHC2C, THAP5, PAICS, TRIM4, GGCX, IL16, YOD1, HARS2, MTO1, TIA1, SREBF2, IMPA1, PSD4, SEC24A, TTC17, KCTD18, ELK1, ZNF256, PRKAR1A, EEF2, PRR14L, GK, TCAF2, TCIRG1, BCL2L13, MRTFB, NCOA3, MTERF3, ELP5, PDCD2, LIN54, TRADD, SERINC3, PCF11, DOP1A, DNAJA2, STX7, TUT1, ZNF426, PIKFYVE, ZNF280C, STT3A, CDK19, IQGAP1, EAF2, HM13, POC1B, DNAJB14, YARS1, ZNF44, KBTBD8, PARP1, NUP155, CDC73, HERC5, NEXN, JADE2, COX15, DHX57, CTSH, SLC25A25, VILL, API5, NUMB, ZNF778, POMT1, SVIP, IFIH1, DENND1C, MPI, GNS, SEPHS2, SGPL1, MED14, ELL2, DLD, ADCY7, ZBTB32, CEP104, ING4, SLC7A1, RRM2B, XPO1, RNMT, ZBTB6, SAP130, DZIP3, GRB2, C10orf88, MRPL16, ECE1, DTX2, AP1G2, ARHGAP27, PLA2G15, ZNF658, SH3BGRL, UAP1, UBXN1, IDI1, FAM204A, RSAD2, TFB2M, ATXN1L, CARHSP1, TRIM24, CHIC2, SLAIN2, RNF6, ZNF721, INTS7, TSC22D1, KCNN4, TDRD7, DARS2, ORC2, SLC43A1, TBC1D17, ZBTB21, FBXO28, RAMAC, EXOSC8, NBR1, PTMA, PSAT1, RFX5, AHCTF1, RCHY1, ZFR, VCP, MTF2, CTPS2, USP33, MRPS31, MARS2, AASDH, EIF4G1, BIRC6, KLHL12, GSK3B, UBE2G1, PPP1CC, SFSWAP, NFXL1, C4orf33, KLC1, SEC61A1, MRPS5, UROS, BAG1, ABCF3, RNF185, TRAF5, SLC12A9, FBXO3, CEPT1, USP28, CCDC57, CSNK1A1, PNPLA6, TUBG1, GLIPR1, PLEKHA2, TMC8, SNX14, EXOC1, SWAP70, CALCOCO1, HTATSF1, ZNF180, FAM222B, SP140L, CLASP2, MYLIP, ZCCHC7, TMEM164, INO80E, TRMU, CAST, CEP120, ATP10D, DBF4, CALU, CEP57, POU2AF1, EXOSC6, PIAS2, NBPF15, CDC7, NOLC1, GTF2I, LRRC45, FLI1, PKHD1L1, DOCK10, ZNF227, ZNF529, NSMCE4A, MBD4, IFRD1, TMPO, CERS6, HPS3, PDE4DIP, ZNF675, MAP2K5, ZC2HC1A, ZBTB2, REV1, RRP15, ZNF451, USP21, GNG2, TCEANC, PRMT2IP, DPP9, ABHD3, BCOR, DENND6A, MRPL44, ING3, HNRNPA2B1, YIPF1, EXOSC2, LYPLAL1, TP53BP1, POGZ, CD55, MYO1D, NSD3, CPSF1, LINS1, FUBP1, DERL1, LYRM2, RABL2A, RHOT2, MAGEH1, ATP8A1, MED21, SACK1G, DDX5, ZSCAN25, NAA16, CD59, TBL1XR1, MECP2, SUCLA2, WDR20, VARS1, LOC128125822, WTAP, SREK1IP1, ZFYVE26, ZNF589, RASSF3, CASC3, ZMYM2, USPL1, SAMD12, SPNS1, RAB7A, TRA2B, TFAM, LMAN1, MED15, SDHC, CYRIB, NIPA2, DNAJC11, RAB3GAP1, TRIP4, FBXO30, SLC44A1, H3-3B, VPS54, SEPTIN7, TSN, S1PR1, ADCY3, FOXN2, RNF19A, NDEL1, ARL14EP, CCDC186, ZNF800, FUCA1, ACTR6, SUPT20H, CDCA7L, RIMOC1, ARFIP2, STAG2, C3orf38, ARAP1, DGKD, DCAF16, FNBP4, CBLL1, PLPP5, XPO7, DNM1L, EPSTI1, CDK16, MAGOHB, CCDC77, BRAF, CAPN2, FASTKD1, PAQR8, PAN3, URB1, NQO1, CTPS1, SLF2, G3BP1, RHBDD1, GPCPD1, RBM38, ZNF641, MIMS1, TMX1, PM20D2, R3HCC1L, FLOT2, IL7, TIFA, NFKBID, DDX39A, GGA2, ICMT, GEN1, ZNF701, PRPF4, MYO1G, ZNHIT1, COPB2, DNAJC14, CCNB1, LSM14A, CCDC82, IFI44L, AMPD3, WDR3, TRIM27, SMIM30, FGFR1OP2, ELMO1, RNF2, EZH2, RABEP2, MAGED1, LAMP1, STAT2, SCAMP2, DPH1, CDC37L1, DELE1, TSPAN5, EIF3J, STIP1, LARP4, MCU, GOLT1B, NHLRC2, RELCH, HERC6, TMUB2, CIRBP, RALGPS2, FCRL5, TPD52, PARP4, YPEL5, EIF2S1, SP3, RNPS1, PARP10, TM2D2, PCM1, GALE, METTL14, ATF2, CNST, SLC8B1, LEPROTL1, MRPL18, CSTF3, GLB1, ZNF318, SYMPK, RBMX, PIGF, RIPK1, DRAM1, UBR1, GLRX, WIPF1, SORD, GIGYF2, ZNF830, ZNF2, SF3A2, FAM13B, FRYL, ZBED11, SNX29, DOK1, XIAP, PKM, HSD17B4, LRRK1, SRSF7, RAB14, QNG1, CTNNB1, L3HYPDH, SRP19, PASK, MED28, NFKBIZ, ZBTB14, SORL1, YTHDF3, IVD, LIMD2, ATL2, HEATR6, HCCS, ZNF280D, MSL1, POLR2D, TPT1, FLAD1, SEC23IP, FLNA, DNAJC13, TSC1, MAT2B, BECN1, INTS8, PCNT, FLVCR1, MARCHF7, PPFIBP2, ZNG1A, PAPOLA, IFI44, UHRF2, UBA6, KLHDC2, SLC9A8, NOL11, DYNC1I2, USP8, SNRK, PPIF, UBE2B, LOC102723996, PREB, CCDC126, N4BP2L1, RGPD8, TCL1A, ATIC, AAGAB, TIMM10B, MCM9, AKAP8, PFDN1, LIMD1, MTRF1, MRPL17, FBXW2, YEATS2, COL19A1, QRSL1, TRPV2, MAD1L1, SAMD9L, TLK1, BTBD10, RFXAP, HECTD2, NMD3, JAK2, FLOT1, ZHX1, DDX60L, RXRB, MTIF3, TAF1A, SPIDR, CDC16, HERC4, ANGEL1, AURKA, INPP4A, UQCC1, GNPAT, ANAPC10, NPC1, NF2, KDM4C, ILF3, RANGAP1, MIS18BP1, RNF145, RDH11, ST3GAL5, RIGI, CSNK1G3, KHDC4, ORC4, TMEM267, DENND2D, APEX2, FAM199X, EDRF1, ABCF2, RAB18, OSBPL3, GOLGA1, RBM4, LAMP3, FANCL, MTMR6, UBE2Z, SCYL3, ABHD4, KIAA1958, SLC9B2, ZMYM3, SRRM1, ZNF600, ARAP2, NOP2, ZC3H7A, CYREN, RNF111, FNIP1, BMF, NUP205, PDP1, RSBN1, ZNF680, FANCD2, TLR1, ADSL, LDLRAD4, ATG16L2, FGL2, PLCG2, CLCN4, TIGD7, SYNRG, ZNF655, EXOC6, COX11, ABI3, PYGO2, P2RY10, ZNF518A, TARS1, OAS3, FPGT, SPTLC2, ABHD10, SMC5, GINS3, MAEA, APOL1, SLC25A46, IPO13, RAE1, BCL2L1, MAPK7, SEC23A, SUGP2, MANEA, USP18, SLFN11, NKIRAS2, ARHGAP9, ARFGEF2, FBH1, DOK3, FAR1, AGO3, HARS1, PPP1R15B, TRAPPC9, DPP7, ZNF138, TFRC, UBE2Q2, CREM, ARMH3, SRSF5, KIF18A, UBE2D2, FGR, ZFP62, GNPTAB, ARRDC3, SCRIB, CERS4, HMGXB3, CKLF, IL12RB1, CUTC, FRA10AC1, CGGBP1, ZNF875, MTMR4, NAT9, LMBR1, PAQR3, NUP107, TSR1, ZNF350, EMC8, RPS6KB1, CNOT10, CASP4, EFTUD2, ATG4D, RAD21, ZNF383, TMEM168, ERCC6, SMN2, FBXO34, ANKFY1, SIRAL1, IDH3A, CCDC50, C8orf33, SLC3A2, TEX10, GXYLT1, MREG, ZNF436, STAG1, PARP14, DCP1A, FNTA, DPH7, RBM6, RERE, SKA2, GPR137, HGS, NMRAL1, SELENOW, RABGAP1L, SCLY, TSLIG3A, USP14, COG7, GPS1, PARP9, SLC30A6, WWP1, FARS2, FPGS, TEPSIN, TMEM106A, MBP, PACSIN2, NCOA7, RBMXL1, ANP32E, UBP1, TMEM11, WASHC5, POLR3F, UBE2F, ZNF287, ICAM1, ITGB1BP1, PI4K2B, TFDP1, KLF8, CRNKL1, INTS3, BLMH, TBPL1, ZMYM1, ANKLE2, AGO1, TRMT44, GTF2F1, FAM221A, FERMT3, SETDB1, CASP7, EIF4ENIF1, RNASEH2B, MIGA2, CHTOP, SEL1L, SCAMP1, MRPS27, CHPF, ACACA, DEF8, MINDY3, FDXR, GEMIN4, USP5, EDEM1, CAB39L, DDX17, ZNF217, PPP3CC, ABHD18, RCBTB1, HCFC1, NIF3L1, YLPM1, UBALD1, TMC6, TBCK, PRKAG2, MCFD2, UBE2L6, ZNF266, ZNF567, CD44, HDLBP, SCYL2, ZNF558, WARS2, ZNF3, HIF1AN, LRRC8B, RBM18, ITGA4, EIF2B1, CETN3, TTPAL, RNF146, PDHA1, GMIP, EIF2S3, CCNB1IP1, RBSN, SHKBP1, PDCL, NEDD9, P4HA1, NCBP1, SEC24D, ABCC5, RRAS2, STK3, ARHGEF1, TCOF1, USP47, NOL10, USP11, DSN1, KICS2, HNRNPDL, PNISR, DLAT, RUBCN, VPS29, PARP3, CRELD1, TRAF3, TASOR, SLC38A2, CMTR1, EPM2AIP1, SLC30A7, BTN3A3, BAX, NDUFAF7, ANKRD10, CIITA, DGCR8, COQ7, RBM26, GFOD2, DMD, HMGN1, RBM3, RARA, CREB3L2, SMIM10L1, ZNF592, STAT1, LGALS9, RBM15, RPE, ARF6, LLGL1, CSNK2A1, RAB2A, CPSF6, FBXO22, CNTROB, MLLT10, GCFC2, TMA16, CEP43, POGK, RNF213, ZZZ3, CCDC14, TRAPPC11, SSRP1, TP53BP2, IRS1, PATL1, MIEF1, NACC1, TAF5, THOC2, UPF2, HTATIP2, HELQ, FANCG, BAG4, NEMP1, HNRNPH3, IVNS1ABP, CHPF2, NUP62, ZNF526, NIN, GSN, BCLAF1, TSEN15, NLRC3, AGBL3, SNX11, CAD, MOB4, SNAPC4, BZW1, PPP1R16B, IL6ST, TULP4, KATNA1, LRRC1, NDUFS2, GSAP, SSBP1, ARL6IP1, NUP58, FAM219B, SCNM1, SUN2, MTHFSD, PRMT7, CARD8, ZNF706, DDHD2, TIPIN, LSM4, IMPDH2, ELF1, METTL8, SLC25A32, TUT7, CLCC1, ZNHIT6, CDC42SE1, STIM1, PSMB5, ZNF202
Column: mmc5.xlsx-DataS4a-Unnamed_8

Genes (835): SCYL3, PGBD2, EIF2D, FBXL18, TXLNG, VPS4A, STAG1, SDF4, NAA35, NDUFA10, RBM6, TSEN54, CPSF2, TPI1, METTL5, SEC23IP, RPP30, CIAO2A, NELFCD, SIGMAR1, RAB14, HIRIP3, B4GALT1, CHTOP, LAP3, SH3GLB2, ZNF92, MMADHC, RB1, YWHAQ, RPS6KB2, WDR41, TMC6, PPP2R2D, CARD8, MGST3, STX6, MFN1, SARNP, UROS, ITPR3, SYMPK, SLC38A5, ZRANB2, EIF2B1, MMS19, SYNRG, FHIP1B, VPS16, INTS7, CD19, RAD21, ZNF484, DRAM2, CUL1, WARS1, TTI1, ZNF585B, PHF11, MPI, FLI1, CAPG, ODF2, URI1, PPP2R5C, PPP2R5A, C10orf88, PLSCR1, USP22, POLR3F, SNAPC4, SKIL, BNIP2, TM7SF2, RMC1, FHOD1, TSC2, ESCO1, GSS, UCKL1, CGGBP1, MAN2B2, RPS6KC1, SLC30A6, CLASP1, ANXA6, JAK2, COPS8, UBA3, NADSYN1, ERICH1, DDX24, MKI67, GPATCH4, NFATC2IP, IARS1, TNIP1, ZFAND1, GOLGA1, YWHAZ, ICE2, ICAM3, ANKRD28, SCAMP2, IRF8, DPH7, APOBEC3B, AUP1, ARRDC3, STAM, OAS3, JMJD6, GRK6, TRAM1, STAT5B, PITPNB, ENTPD1, ATAD3A, SEM1, POLR3H, TTLL12, SLC44A2, TMEM109, INTS14, ZRSR2, BAZ1B, ACIN1, C1GALT1, KLHL36, SLC35B3, HYCC1, CYB5D1, CCT4, FASTKD1, TCHP, ANGEL1, PRKAB1, PIM2, B4GALT3, RESF1, HEATR5B, ZFP62, ACTB, SNRNP25, METAP1, C5orf22, SLC38A10, MAN1B1, RASA3, TPRA1, COCH, PPP1CA, TSC1, TPR, CCT6A, EIF4A1, PRR5, ZNF302, EBAG9, BTN3A3, IFT25, MUTYH, GPHRA, HELQ, ACAA2, RAB7A, CD84, RAC2, CCDC6, GOPC, NLRC3, SLC17A9, NDUFS1, CASP3, PCNX4, RIGI, IFT57, CNP, PACC1, ARHGAP4, RIOK2, HDAC1, STAT2, CEP250, COPS7B, FBXO42, MIOS, ATIC, COG6, RNPC3, ITGB7, UTP18, TMEM154, ATG4C, TAF1A, RAP1B, TSC22D4, SMYD2, PTPN23, MCUB, TBCCD1, DGCR6L, UBE3B, POLG2, EIF2B2, E2F4, SCAF8, HNRNPC, INPP5K, SPTLC1, ANKZF1, SAFB2, BTN3A1, CDC25B, PMS1, LSP1, TMEM131L, PACSIN2, INTS12, ZNF711, CENPX, TM2D1, CCDC12, LMBR1L, WDR19, TWF2, GGA1, PSD4, SUPT5H, CTSH, IMMT, SPIB, MYO19, TTF2, ZNF316, MALT1, TPD52L2, ACADVL, TMX3, ERCC5, TAGAP, FMNL3, LAMP1, FIP1L1, RASAL3, TACC3, MRPS31, EFR3A, INTS2, BLK, TNFRSF17, ELOA, ADH5, SPART, RNASET2, TSC22D3, FERMT3, RBL1, SRP9, C9orf78, PRKAB2, IDS, MRPS5, BTN3A2, SON, ERLEC1, LAMTOR3, INTS8, AARS2, RPUSD4, CHST10, MTMR6, TP53BP1, FGD3, SLC12A9, CARS2, JKAMP, PDCD6IP, ZFP36L2, EPC1, NHERF1, REXO4, PSME1, TUBGCP6, SEPTIN1, DGKD, ATG3, TMBIM4, ESS2, GAR1, RPUSD3, AGTRAP, SLC35E2B, AMPD3, HADHA, USP15, HMGN3, KIZ, PPP3CC, CLK2, GUCD1, CEP131, PNN, COG2, ACAA1, ACSL5, COA1, NSD2, ZNF664, SMC5, YIPF1, MINK1, RRP15, NT5C2, CYBC1, DNM2, JADE2, REC8, KCTD5, RBM17, SRRM1, IFIH1, SH3GL1, DHCR24, HNRNPR, SQSTM1, PCNA, PSMC4, AMPD2, TRIM22, ETS1, SEMA4D, ZBTB33, HSP90AB1, MAP3K11, CRNKL1, NSMCE4A, TBCEL, DDRGK1, XAB2, IRAG2, CCDC32, SNX10, RETREG3, BTBD10, NHP2, SENP6, UBE2G2, SH3BP1, NMI, CNTROB, CDC42SE1, TAPBPL, SLC25A39, NISCH, UQCC6, NMT1, TAP1, MPPE1, RBBP7, DNAJB2, STARD7, ZNF567, RPE, BCAP31, PTPN6, GLT8D1, HERC2, IDH3A, ARL6IP1, TAF1D, APPL1, EIF3I, CALCOCO1, IDI1, PLA2G15, CDK7, ZNF550, EBNA1BP2, DTYMK, PFN1, ARHGDIB, MYL12A, GOLGA5, CDCA7L, RRAGB, FLOT1, GPBP1L1, OGA, CD37, STK10, NUP85, UBP1, AGRN, FIBP, UQCRH, ZNF26, FOXO4, WSB1, DMTF1, BUD31, SLF2, CANX, NARF, DCAF1, TOMM20, CCNT2, NFKBIZ, SSR3, VPS28, USPL1, AP2M1, FBXO25, KAT2A, ZDHHC16, SLC39A9, EMC1, TCERG1, IPPK, IWS1, TTC17, THOC2, ZDHHC13, BIRC2, RPS6KB1, MEF2C, PYCR1, LAMP2, LETM1, SEC61G, PPP1R37, GTF3A, CUL4B, H2AC6, MNDA, GUK1, NUB1, NT5DC1, TPM3, SAXO6, ACOT9, STK4, ANAPC5, SNX20, SET, SRRD, DNAJA1, PAXBP1, CHI3L2, TANK, SETD5, CHCHD7, PSAP, EML3, POLE, IFI44L, QDPR, BTN2A1, IFI16, SRFBP1, CTNNB1, SP110, PAK1, COMMD3, RALGPS2, MSL1, RACK1, ZKSCAN3, SLFN13, MECP2, RBM27, ATF5, MRPL16, STAT1, RAB35, RSAD1, CDC42, PRKAR1A, SNRPC, TIA1, UBE2J1, PARP12, RIOK3, GTF3C3, TBCK, ZNF875, GNB1, SP140L, PPP2R2A, IRF5, GRN, EPS15, PKM, GORASP1, NSD3, ADA2, CKLF, VPS45, DDX46, TPCN2, SUPT20H, STK16, FXYD5, CNOT11, UBAC1, RBM19, GSTK1, ZNF274, STAP1, TRAF3IP3, CTDSP2, ARRDC1, TMEM260, TWF1, PRKD2, TAB1, HADH, NECAP2, SMU1, PSMA5, DUS2, HCLS1, TRMT61B, CD22, DELE1, ANXA11, CHFR, BET1L, NABP1, RBM4B, EP300, RIMOC1, ANXA4, YARS1, TMEM183A, NELFA, HLA-DOB, TBCD, FOXJ3, SETD3, MTX1, CAMK2D, TTC14, YY1, POR, LMF2, MGRN1, IFI44, ZNF263, CYRIB, BMAL2, RANBP1, RAP1A, ZNF75A, CHERP, FASN, ORC3, VPS18, TRIM25, AP1M1, PEF1, CLPX, ADD1, ERCC3, ETFDH, ECPAS, DENND1C, SIDT1, EML2, NCDN, MSMO1, MYNN, PTPN22, ATPSCKMT, PDCD2, TRIM27, CEP57L1, PNISR, AIDA, ACTR3, TMEM214, ZNF512, DNAJC14, GSE1, RAB28, RERE, PCSK7, YY1AP1, XYLT2, N4BP2L2, ZNF346, DLGAP4, NDUFV2, CREB1, FNBP4, PRMT1, SLC25A3, FAAP100, EIF5, OS9, APPBP2, DBNL, DDX39A, CAPN1, PTGES3, VPS29, IRAK4, NOP58, ST13, NCF1, SFPQ, SUN2, CCND3, TRMO, RASA1, SPG7, LPCAT1, TBC1D9B, ACADM, VPS51, ANKS3, PCM1, TMEM67, NPEPPS, PI4K2B, AFG3L2, PTDSS1, ITGB2, SF3B3, JAK1, UQCRC2, MTMR3, SH3BP5, PPIG, CLCC1, HNRNPD, DNAJA3, MICB, FLOT2, ARHGEF1, SRSF5, TMED2, IFNGR1, MOV10, PITRM1, SMARCD1, ABI3, NAA10, MBD4, H2AX, VRK2, FEZ2, HPCAL1, TFAM, ARHGAP30, ZNF525, DNAJB14, RAD23B, ARHGEF2, LTA4H, DYNC2I2, CDK10, TRMT6, SLTM, CD47, CIITA, ARGLU1, CSNK2A1, TRAFD1, SNRPA, NNT, TDRD3, SHOC2, COPS3, CNOT7, P4HTM, EIF4B, THRAP3, STARD3NL, TASOR, GPSM3, ZNF615, HPS1, MLF2, PHF12, EXOSC8, DOK1, NUP205, UNKL, S1PR1, COG3, DENND2D, SUSD6, HGS, TARDBP, TRAF5, NCF4, JADE1, RTCA, NOL11, CS, TAF6L, SCAMP3, PMAIP1, SMARCB1, CAPN2, LARS1, MITD1, UBE4A, ESD, GRK5, P2RY8, TEX261, PHF8, MYLIP, GSAP, PHAX, FCHSD1, RLIG1, TERF2IP, DDX17, EIF4A3, ITGB1BP1, TRIM5, CXCR4, IL4R, CSNK1E, OSBPL2, CTC1, ACTL6A, BNIP3, FUBP3, SNRNP70, DGKZ, MIGA2, ACAD11, NUP210, FGFR1OP2, DDX42, TMEM63A, P4HB, SLC25A13, GIN1, RPS7, TRIB1, RALY, NAP1L4, TAP2, KLHDC3, CIRBP, EXOSC7, SELL, QTRT1, MLKL, SLIRP, MAF1, ZBTB35, ITGB1, PSMB4, SELENOW, ASF1A, DENND4B, TRAF6, ZNF687, CYBB, LGALS8, HACD3, SLC12A7, LGALS9, MCU, MTERF4, TCIRG1, PANK2, PPP2R3C, HACD4, TBC1D17, ELF1, PRKD3, POLR2E, GDI1, DAZAP1, CCT8, RNF31, BRD8, FBXO9, PDE4B, BAX, BAG1, EXOC7, FCGR2B, TBC1D31, ZNF354A, RBMX, FAM168B, DNAJC5, DDX60L, CTDSP1, SMAD4, NUP160, NIFK, TBK1, POLR2K, XPOT, PPP2R1B, ELL, MTHFD1, RNF126, GLRX, PHF19, TAF2, MPC2, MPHOSPH10, ILF2, MYO18A, STAT6, CCNG2, CDC40, PTK2B, VAV1, ERVK3-1, OFD1, RNF38, TTC13, CARD19, PDK3, KLHDC4, GCDH, UHRF2, ELMOD2, NCKAP5L, CPSF1, GABPA, REX1BD, CASP4, GPAA1
Column: mmc6.xlsx-DataS5a-Data_S5a_Results_of_differential_IR_isoform_usage_analyses_0h_vs_24h

Paper: PMC11602592 (part 1 of 4)
